Gene lists read by software from the paper's tables and supplementary files (Rummagene). Names were converted to human gene symbols, whatever the organism studied; row order is not kept.

Genes (9): EGR1, HERC5, MX1, ZC3HAV1, ARID5B, FOSB, IL6, HSPA6, DNAJB1
Column: v1.xml-Table_1-Gene_Symbol

Paper: PMC4267984
